Gene lists read by software from the paper's tables and supplementary files (Rummagene). Names were converted to human gene symbols, whatever the organism studied; row order is not kept.

Genes (8): ERO1A, FLRT2, IQCH, LARGE1, PTGER2, TEK, TMEM132D, TXNDC16
Column: supp_gr.276769.122_Supplemental_Tables_.xlsx-Table_S16-Unnamed_4
Caption: Supplemental Material

Genes (7): IQCH, JAK2, MSRA, SLC1A1, TXNDC16, UBASH3B, ZFYVE26
Column: supp_gr.276769.122_Supplemental_Tables_.xlsx-Table_S16-Unnamed_9
Caption: Supplemental Material

Genes (7): IQCH, LARGE1, MRPL52, SKOR1, SPG21, TXNDC16, ZCCHC14
Column: supp_gr.276769.122_Supplemental_Tables_.xlsx-Table_S16-Unnamed_19
Caption: Supplemental Material

Genes (5): ERO1A, IQCH, MUC16, SLC1A1, TFB2M
Column: supp_gr.276769.122_Supplemental_Tables_.xlsx-Table_S16-Unnamed_24
Caption: Supplemental Material

Genes (25): ACTR3B, AUTS2, BMPR1B, CASTOR2, DPP6, FLRT2, HMGN1, IQCH, JAK2, KCNIP4, LGALSL, LINGO2, MCM4, MRS2, MSRA, MUC16, PCDH10, PDLIM5, SKOR1, TBXT, TEK, TFB2M, TMEM132D, UBASH3B, ZCCHC14
Column: supp_gr.276769.122_Supplemental_Tables_.xlsx-Table_S18-Unnamed_1
Caption: Supplemental Material

Paper: PMC9528982
